Gene lists read by software from the paper's tables and supplementary files (Rummagene). Names were converted to human gene symbols, whatever the organism studied; row order is not kept.

Genes (8): ADCY8, ADCY9, ADCY2, ADCY3, ADCY5, ADCY6, ADCY4, ADCY7
Column: v1.xml-Table_2-AC_Isoform; v1.xml-Table_3-AC_Isoform

Paper: PMC5384997
